Paper: PMC8933504
Gene lists read by software from the paper's tables and supplementary files (Rummagene). Names were converted to human gene symbols, whatever the organism studied; row order is not kept.

Column: 41525_2022_294_MOESM3_ESM.xlsx-Table_2-Supplementary_Table_2_List_of_the_434_ciliopathy-related_genes
Caption: space for the SCMs to 434 genes for which involvement in ciliopathies was already suggested**2**  Supplementary Table 2
Genes (432): DNAAF1, ULK4, DNAH6, CCNO, TBC1D32, TTC21A, KIZ, TMEM17, ODAD4, MARK4, EFCAB7, LCA5, CSNK1D, PCNT, EFHC1, DRC4, WDR62, ARF4, DNAAF4, GNAI2, C2CD3, SPAG1, PAFAH1B1, GALNT11, PPP2CA, SSNA1, PIBF1, RAB8A, DNAH9, CETN2, TTBK2, SCLT1, RAB11B, NOTO, MCHR1, ARL2BP, CNGA1, IFT172, MAL, TTLL6, CCDC63, ARL6, KIF3B, NPHP4, HYDIN, FOXJ1, SPEF1, PRKAR2A, CEP72, DNAH11, MCIDAS, ALMS1, HTR6, RILPL1, CPAP, DDX59, CEP250, TBC1D7, CCDC66, DVL1, CELSR2, NUBP2, DYNLT1, WNK1, DYNC2I2, DRC1, IFT122, INPP5E, TMEM138, BBS1, CEP192, RSPH14, STX3, DNAH5, TEKT3, CEP290, RILPL2, CCDC22, PARD3, TCTN1, TUB, ARL3, DISC1, CFAP53, DNAJB13, PKD1L1, DNAAF19, RAB11A, PTK7, TBC1D31, VHL, RSPH9, KIF3A, TMEM237, AKAP9, NEK9, RPGR, AK7, IQUB, LRRC49, CTU2, DNAAF5, IFT20, DNAAF2, CC2D2A, PLK4, TRAPPC3, USP9X, PKHD1, OSR1, PACRG, CNGB1, CCDC88A, ANKRD26, BBS9, TULP1, WDR35, EVC, SPA17, CEP162, SPATA7, ADCY3, MKKS, KIFAP3, OFD1, CFAP58, PRKACA, DNALI1, PCM1, KIF24, IFT46, TMEM231, KIAA1217, TRIM32, CILK1, NME5, ZIC2, TMEM107, SSX2IP, RAB17, BBS2, SDCCAG8, TEKT5, XPNPEP3, STIL, GMPPB, IFT56, KIAA0586, EXOC4, GSTP1, ROPN1, SRD5A1, FUZ, MXI1, POC1A, CSPP1, EFHC2, TEX9, ANKS6, CEP41, NIN, NEK8, NINL, ASAP1, IFT70A, STK38L, TTC29, IFT74, KATNIP, EXOC3L2, IFT81, TUBE1, IFT57, FIGNL1, WNK4, CDK5RAP2, CEP97, LZTFL1, DNAAF3, DNAAF11, CEP135, DNAI1, DCTN1, KIF3C, RPGRIP1L, INTU, ATXN10, SAXO4, CFAP52, CPLANE2, SPICE1, DRC2, PDE1C, SIL1, RSPH1, GLI3, CFAP126, DNAAF6, CCNQ, PEBP1, GSK3A, CNGA2, LUZP1, SUFU, ZNF423, DYNC2LI1, CEP78, CEP152, NUBP1, NPHP3, CETN3, TTC21B, SPAG6, NEK1, PDE6D, SPAG16, STK36, NME8, RPGRIP1, MLF1, TBX3, TEKT1, RFX3, TUBA1A, SAXO1, TTLL9, KIF7, RAB3IP, RP1, USP33, DPCD, HYLS1, TSLIG3C, WRAP73, WDR19, DNAH1, BBS5, PROSER3, SNX10, TCTN2, CFAP161, SPAG17, GNAI3, RP1L1, CRX, RTTN, IFT88, CNTRL, CCDC13, TMEM80, RSPH4A, BBS10, TUBB2A, LRRCC1, CFAP61, MYB, CBY1, RAB28, BBS7, CEP20, TUBB2B, ORC1, GPR161, SASS6, ZMYND12, SSTR3, CRB3, CCDC18, NEK4, PAH, KIF19, PKD2L1, SYNE2, ANKS3, RAB11FIP3, SMO, BBS12, ODAD1, TMEM216, PRKAR1A, CIMAP3, DNAH2, STK3, DZIP1, IFT140, DYNC2I1, CACNA1I, CEP89, NEK2, TMEM67, TEKT4, GNAS, DENND4A, TPRA1, BBIP1, IFT38, RAB29, PLK1, PPP2R1A, ZMYND10, STOML3, MCRS1, TTLL5, INPP5B, TUBGCP6, IQCB1, CEP43, CEP63, PKD2, NPHP1, GLIS2, ANO2, BBS4, CATIP, MAPRE1, DYNLT2B, HNF1B, POMGNT1, MNS1, NME7, B9D1, SPEF2, CETN1, DNAL4, SEPTIN7, MYCBP, DNAI4, AURKA, DYNC2H1, KIF27, TUBB, PKD1, CEP164, TUBA1C, DRC3, PRKAR2B, TULP3, GPBAR1, NASP, CEP170, RAB23, ROPN1L, ODAD3, TUBB3, CCDC40, CEP104, CEP76, INVS, WDR3, MST1, ARL2, IFT54, SNAP25, CEP350, FBF1, MOK, TEKT2, RFX2, CCDC112, CFAP57, PIK3R4, GLI2, CDKL5, SLC4A1, AHI1, ODF2, SLC47A2, GLI1, CEP83, DNAH10, MAK, CNGA4, TAPT1, PTCH1, TUBA4A, STK39, CEP19, OCRL, TTC17, CFAP36, IFT27, CCDC28B, B9D2, IFT52, CROCC, CEP128, SAV1, WDPCP, FLCN, RP2, CFAP54, CENPF, POMT2, IFT43, DNAL1, CEP120, TCTN3, TTLL3, ARL13B, TRIP11, MKS1, MORN3, UNC119, IFT80, KIF17, HTT, EVC2, PRKACB, CNTROB, KIAA0753, KIF2A, CTTN, ADCY6, RSPH3, CCDC39, SAXO6, DCDC2, IFT25, TTC8, POC5, TOPORS, PTPDC1, CEP131, FAM161A, CFAP20, POC1B, DRC9, DNAI2, IQCE, GDI2, CCDC14, ODAD2

Column: 41525_2022_294_MOESM2_ESM.xlsx-Table_1-Unnamed_10
Caption: extend an exon in 4054 genes known to be responsible for genetic disorders (Fig. **1**)  Supplementary Table 1
Genes (2205): HMCN1, SNAP29, PITPNM3, CHCHD2, MRPL12, PEX10, EPS8, INTS1, SLC13A5, INF2, BEST1, CFTR, NUP37, CHRNB1, TNXB, NUP205, FRMD4A, SLC13A3, ERCC1, DNAAF19, TET3, MYO15A, NRXN1, LRP4, MYH8, SETD1A, TNNT3, APP, PC, LAMB2, TRIP12, KEL, REPS1, NEK8, YARS1, NIN, SEMA6B, HYDIN, CARMIL2, SLC4A1, FBN2, MAT1A, RHD, PRPF8, CACNA1D, DYNC2I1, KRIT1, FCGR1A, POLR1A, MAK, THOC6, MYO9A, SELENBP1, HLA-B, BPNT2, ABCA1, TMEM231, ANO6, PIBF1, MTTP, KERA, MACF1, NLRP12, ATP1A2, NEK9, OTOGL, SGCG, FOXN1, PABPN1, PSENEN, PKLR, JAG1, CPAP, PCBD1, DDRGK1, CSF1R, COL17A1, ASAH1, C5, CA12, ATP5F1A, STK4, KRT85, IL6R, HARS1, CLCNKB, ARSG, NUP160, PCARE, PDGFB, SH3BP2, PRKCSH, DYNC1I2, DNMT3B, WDR73, EGF, SOS1, SLCO1B1, TMPRSS3, CNTN2, AARS2, ACHE, CYP2B6, GBA1, NGLY1, SCGB3A2, CFD, RMP64, CRYBB3, MRPS7, STAT5B, SYT1, ACAD8, TRIO, C8A, RPIA, ABCA3, QRICH2, CTPS1, PPP2R2B, CEP164, HLA-A, DNMT1, SIL1, WWC1, ABCA4, KIAA0825, ASPM, KIF5C, VDR, CDAN1, MEF2A, PMS2, EFHC1, MLH1, STEAP3, COL5A2, LFNG, CA5A, PGM3, GANAB, PSAP, RAD54L, EPHB2, LAMC3, ATP6V0A4, CORO1A, PPP2R1B, ADCY5, DYNC1H1, DEPDC5, ZC3H14, SEC63, GREB1L, PEX5, POLR1C, BSCL2, STX16, PJVK, SMAD4, RAPSN, PICALM, PDGFRB, SLC12A1, CTC1, SPOP, LARS1, EPB41L1, ITM2B, CELA2A, SLC39A14, CHD2, LMNB2, AIMP1, GPNMB, MYB, KIF22, LTBP2, NOTCH3, COL4A4, TWNK, SLC26A4, HBD, CAV1, EFEMP1, ARFGEF2, CRTAP, CYP4F22, CASP12, GMPPA, GRHL3, NAGLU, UROD, SERPINB7, IMPDH2, CCDC88C, GUF1, HYOU1, SMARCE1, CORIN, ASL, FYB1, CACNB2, USB1, ECE1, ELAC2, IFT81, FAM161A, HK1, PDHB, DSG4, CYP2C8, SZT2, GLIS2, SUFU, NCF1, PLAA, BBS4, UGDH, IMPG1, KNL1, SLC10A2, CD81, SPEF2, ATF6, LTBP4, MPL, COQ4, WASHC5, RELT, MMP13, HPS4, TIA1, LBR, USH1C, RP1, ANKH, LARS2, PLD3, FMO3, NEK10, ADAM22, SHANK2, SPG7, DALRD3, GPAA1, PYGM, NCAPD2, COX4I2, FERRY3, ALB, GHRL, IARS1, CNGB1, ALK, DCAF17, TSHR, COQ8B, NPHP1, TSPEAR, NSUN2, SNRPN, KDM1A, A2ML1, HABP2, TSC2, VLDLR, SEMA7A, OSBPL2, TPK1, TYMP, SOX18, PUF60, RFX6, TH, KIF14, MATN3, PIK3CD, GNPTAB, TREH, ENTPD1, PMPCA, CR1, GRID2, SLC25A26, NDUFV1, UBR1, SBF1, C2CD3, CRY1, STRC, TTC19, CHI3L1, LONP1, ATIC, GUCY2D, LIPE, ABCC1, USH2A, ELN, PLOD1, ERLIN1, AGRP, OXR1, MRE11, SALL4, SLC11A2, PLD1, RTN4IP1, SPINK5, RELA, DSPP, COCH, LARGE1, CDT1, DYSF, CHRNG, KATNB1, BRF1, ACTL6B, NPRL2, SRC, FOXP1, ADCY3, GRHPR, UNC45B, PTPRJ, AEBP1, EPHX2, TSEN54, ERAL1, STOX1, GABRB2, TRDN, FLAD1, PON2, XPR1, FAR1, MAP3K7, TRMT10A, CUBN, CNOT2, POP1, ERCC5, MLH3, CAMK2G, MYOT, TAP1, TRPC3, RGS9, UNC93B1, DTNA, RARS2, DGUOK, TJP2, COASY, RAC2, OTULIN, SCN11A, MTO1, WDR62, CCDC40, AMBN, STAC3, ADGRG1, PIGQ, PRKRA, IL12RB1, BMPR2, ABCA2, SLITRK6, PKP1, MAN2B1, PIGG, ATM, NOTCH2, NUP107, GDAP2, CD209, TANC2, ALOXE3, AURKC, LMAN1, CNGB3, EIF2AK2, TRAF7, WDR45B, AIP, COL6A1, TRRAP, NDUFS7, AMH, SMARCAL1, CENPF, TG, LAT, TFAP2A, CILP, KYNU, BCKDHB, CPLX1, PGM1, CCL11, MMP1, MTRFR, RTTN, MPI, FASTKD2, NF1, TDRD7, AMN, TRIM37, TMC6, FN1, CHRNB2, COQ8A, TKFC, MRPS34, BCL11A, ANKRD26, COG6, GRIN2A, GBE1, TELO2, DPYD, FDFT1, COPB2, NPRL3, CYP2D6, DOCK8, SLC7A9, OBSL1, DIS3L2, ETFDH, PIK3R5, HGD, SLC6A17, ADAMTSL2, CASQ1, NFIA, CAPN5, OPLAH, GRIN2B, CDH3, NAGS, GLE1, CBS, MASP2, RNASEH1, CRX, PAX2, UCP3, CHD8, SP110, MYLK, LMX1B, PDZD7, NCF4, NFE2L2, AQP5, SEPSECS, SLC30A2, ST3GAL3, RFT1, NDUFS1, NPHP3, MDM2, SOHLH1, ARNT2, ANGPTL4, SYCP2, GATC, SCNN1A, WDR4, HSPG2, REEP6, RANBP2, SRD5A2, CSF3R, ECEL1, HBA1, RAPGEF2, HARS2, TNFRSF11A, HSD3B7, HPS1, PAX7, TRPM4, ERBB3, PRKDC, GSTZ1, RAD50, HLCS, TNC, GIGYF2, ACE, ZNF408, ERCC6L2, ADAMTS18, PNPT1, FCSK, MATR3, POU1F1, SYT14, EPHA2, COL2A1, GPI, F5, C1QTNF5, MCC, SLC12A3, USP18, SNAP25, KIZ, QDPR, MANBA, NPSR1, AAAS, KCNK4, RLBP1, TPM2, HSD3B2, RYR1, PKD1, TNNC1, FLRT3, IL11RA, TBX6, ARHGDIA, GSS, CFAP44, CACNA1G, ADAMTS3, CACNA1A, SRP72, ATP8A2, DNAI2, CCDC88A, RPL26, PSPH, NKX2-1, DBT, EDN1, ARID1A, CPS1, NPC1, HIBCH, HPD, INTS8, MVD, PFKM, GLIS3, TALDO1, CLPP, GLUD1, SLC18A2, ZP2, DYRK1B, CSNK1D, ANLN, RFXANK, TPMT, TAL1, FAT2, XDH, RAB3GAP1, AFG2A, CDC42, LYRM4, CD44, PEX6, IDH1, SMPD4, MCM2, SEC23B, FLT3, SLC7A7, RAD51D, WDPCP, TARS1, AGXT, XPC, PMVK, CD36, AXIN2, CST3, DSTYK, KRT2, ADAMTSL4, PAX1, EMC1, DNAH11, PTDSS1, DNAJC5, PYROXD1, ASXL3, SLC6A19, TCF12, PTGIS, ELANE, AP4E1, EHBP1, TRIOBP, ROBO4, PNP, MRPS2, KRAS, CAMTA1, VPS13D, COL11A1, RNASET2, COG1, TANGO2, RIMS2, CUL3, LMBR1, ELMOD3, SLC25A20, GYG1, GABRB3, CHD4, SEC23A, POMGNT1, CFAP251, OCLN, DHX38, ELOVL1, CYP11B2, POLE, EIF2AK4, ALDH6A1, TFAM, CPT1A, POLR3B, CDON, MMP3, BCO1, LRPPRC, PHACTR1, HADHB, FBP1, BPGM, STARD7, RBM28, VPS45, CHUK, TBL1XR1, NSMF, ARSA, SNX10, DLC1, TRPV6, PCCA, ST14, FKBP10, ARPC1B, FGD4, UMOD, DUOXA2, NUP85, RNF43, GABRD, LIPA, ANKLE2, DHX30, ENG, BCKDHA, PTPRQ, LZTS1, MAPK8IP3, SCARF2, MRPS14, MAP3K20, NT5C2, TRPV3, DNAJC6, RFC1, ZNF462, MYO7A, DTNBP1, BSG, ADCY10, ALDH3A2, FBXO11, CACNA1S, SLC22A5, NOS2, CIB2, ALMS1, PAX3, AP3D1, SI, SLC5A2, DCAF8, CILK1, CHD3, MBTPS1, LCK, PDE8B, KRT4, CCND2, UNG, TYK2, DENND5A, LAMB3, MAP3K8, DPM1, POLH, NPHS1, TAF2, LAMB1, WRN, MALT1, DMXL2, HR, DRAM2, NSMCE2, IFIH1, KATNIP, IFT140, BTD, SAR1B, MEGF8, GNAI2, DVL1, LAMA2, GAB1, RB1CC1, TYR, NR2E3, FERMT1, EXT2, POC1B, SLC5A6, TBK1, BLK, STAR, RNF168, SUCLG1, CPLANE1, AFF4, SPTBN2, PHIP, CNBP, DST, VPS13B, SPTB, CFAP298, CHRNA2, LARP7, GSDME, MTHFS, CPT2, CYP2C9, PPP1R17, LMBRD1, ALG9, TBCD, JPH2, EBF3, GFPT1, FH, PAX5, GH1, ANTXR1, COL8A2, INPPL1, ABCC2, CEP250, TNFRSF4, ARHGEF10, CC2D2A, GLMN, SETBP1, PGAM2, GPD1, GABRA5, CAD, TBC1D20, CFAP43, NDUFAF5, JUP, AARS1, SLC2A1, TTLL5, CLMP, ACO2, SLC34A2, PYGL, SCAPER, MCOLN1, ZNF148, COL6A2, CRYM, CEP78, ANXA5, PLEKHM1, EIF2B2, JAK3, CATSPER1, CYP1B1, PLA2G7, MTOR, TIMM50, AMT, ABCD3, KLC2, RNASEH2A, P3H1, GUSB, PRSS56, SMARCC2, ALDH4A1, PSMB8, BBS2, RIGI, COL27A1, IGHMBP2, P2RX2, PTCH2, RNPC3, EPOR, MYH11, PIK3CA, SORD, ROBO2, BRDT, MED13, SMARCA2, FDXR, CEP290, KIF21A, SLC25A3, CEP104, ERCC6, AFG3L2, SLC27A4, CREBBP, RIT1, PRPF6, IGF2R, GP9, ATP2A1, MST1R, FLG, MVK, PHYKPL, BLM, COL1A1, B4GAT1, CAPN1, SLC38A8, CNNM4, PHGDH, BMPER, RAI1, PLTP, CYC1, ZMPSTE24, ZMYND10, KIF5A, GLDN, GLI1, PDE3A, AHI1, RORC, SPAST, LRBA, SLC6A4, SLC5A5, CDHR1, ARSB, QRSL1, MEI1, ARHGAP31, CACNA2D4, NTRK2, ACVR1, YEATS2, CYB561, ERCC2, TEAD1, ANK3, PHYH, AGXT2, SLC4A4, PTH1R, DCDC2, FAN1, GBA2, PROM1, ADCY1, ACAD9, GNPAT, MYSM1, COL3A1, AUTS2, CCL2, SFXN4, KIF1B, KIAA0586, CNOT1, YME1L1, CD19, MICU1, ROGDI, RDH5, COG5, SLC19A3, WEE2, FYCO1, SLC22A12, UQCRQ, CEP152, ALOX5, DOCK6, LMAN2L, ATR, CDK5, SGCB, ACTC1, EPHX1, OAT, NDE1, PIGP, VNN1, AP1B1, CHAT, JAGN1, ZAP70, PLPBP, DGAT1, TBX19, BCAT2, C6, P2RY12, GPIHBP1, IDUA, HTT, SCN4B, MYO5A, TBXAS1, COQ7, PCK1, COL4A1, SERPINA6, TNFRSF10B, FKTN, VMA12, GLRB, RSPO2, TRAF3, SELENON, PROC, TSC1, PHC1, MTHFR, PROZ, VPS13C, POMT1, ACBD5, DES, LZTR1, ALDOA, SHPK, IRF4, GPR179, KRT81, ELP4, CFAP410, ALOX12B, HPS5, FANCL, GSN, LMNA, DRC2, ZFYVE27, TRAPPC9, BCS1L, GSC, MYO1E, CDC6, RBM20, CTNNA2, DDOST, MPV17, ERCC4, SCYL2, UROC1, PPP2R5D, TNNI3, CTNND1, PPIB, BCKDK, GIPC3, MCCC2, CEP120, HOXB13, DYNC2LI1, IFT74, ASPH, TECTA, RRAS2, RPGRIP1L, CSPP1, CABP4, FXYD2, SMOC1, PRDM5, TRPV4, WNT10B, MYH14, DOCK7, MYO9B, KCNQ2, DDB2, DDC, ARL6, IGF2, TRPM7, APRT, SMARCD2, XPNPEP3, MED12L, HSD11B2, INPP5E, TMEM98, STXBP2, PON1, KCNJ5, WRAP53, BCAM, HFM1, AP4B1, CNTNAP1, PRUNE1, PLCB3, IFT122, MAPKAPK3, VANGL1, PER2, LCT, SLC39A5, CD207, LRPAP1, BPTF, PDX1, DARS1, POLG, KAT6B, DACT1, ABCG5, TBXT, COMP, XRCC1, HESX1, CD164, SACK1H, STUB1, BSND, AKR1C4, GORAB, DNAH9, TRMT1, TTC21A, SMARCA4, GMNN, MLPH, SDHC, GFM1, RAD51C, NUP93, CISH, NAGA, EPAS1, IL10RB, TPP1, DPP6, PTCH1, IQCB1, ADPRS, MOGS, TNF, PTPRF, OTOG, NFU1, MFSD2A, ERBB2, AGBL1, IGF1R, VPS35, KRT18, IFT80, GDF9, SLCO2A1, CENPT, GLDC, RPE65, PDE1C, EIF4G1, TTC12, MCCC1, F13A1, POC1A, SLC25A1, TRAPPC14, COL12A1, TBX3, LRP8, DZIP1L, PCSK9, LIPH, MYO5B, MUC5B, MYLK2, NDUFS2, FARSB, USP7, ATP1A3, SCN8A, CARD11, SPG11, KIF7, JAM2, ERCC3, TXNRD2, KANK1, NOTCH1, ATP5F1D, CIBAR1, RYR2, ADGRV1, C4A, IFT27, HSPB1, ARHGAP26, ACADM, TCTN1, TCF3, EIF2B1, CDH23, GYPA, PIGS, HPS3, IL17RD, WDR81, ATL3, COG2, ABCC9, SPEG, MTHFD1, HCN4, PDGFRL, DSC3, MS4A1, SUN5, CACNA1C, SCN2B, STN1, KRT8, SMAD7, MFN2, CANT1, SLC67A1, DYNC2I2, PRPH, C1R, ACTN3, OTUD6B, IBA57, AGRN, KPTN, TOE1, CEP85L, SDHA, KIT, BUB1B, ATP13A2, ATP6V1B1, GRIA4, ACP5, AP2S1, CEP57, EEF2, TAF4B, ZNF335, ADAMTS2, KMT2B, PHB1, PPP1R12A, NPPA, RAD51, SLC17A3, KMT2D, CEP55, BRAT1, LRRC56, SOS2, AMPD1, TCF4, FIG4, TTC7A, FLNC, SULT2B1, DHX16, NAXE, ALDH5A1, SMARCB1, KCNT1, DIAPH1, PARN, SNRPB, ZNF142, WDR72, KRT6B, CFAP70, NEXN, ESR2, CHD7, BACH2, NPC1L1, FRAS1, ALG6, ABCB6, TECRL, TGFBI, GPT2, CLPX, TDRD9, PDHX, BMPR1B, CEP135, DRD4, UGP2, MAP2K2, CTU2, UNC13D, ACSL6, SATB2, TOP2A, SLC20A2, CNGA1, CTSK, CACNA2D2, C3, ACADVL, MUC1, ACOX2, LYRM7, KLHDC8B, PIGO, NCAPG2, MCM4, SERPINH1, RELN, GIPC1, KDM5B, SPTLC2, MME, FLT4, PRDX1, SEMA4A, IRF2BP2, PCGF2, HEXA, KIF1C, TF, EOGT, SKIC3, HGF, PLOD2, REN, COQ9, AMPD2, TMEM63A, VSX1, TINF2, STAG3, MYH6, ITGA6, CIITA, SLC36A2, AK1, KDSR, ALX3, SPART, PCYT2, RBM12, TMEM237, CABP2, COL6A3, LIPN, NAA15, NDUFA9, MC4R, CACNA1B, BMS1, AP4M1, COL4A3, PRKCA, SEC24D, STAT2, CARD14, MMP20, TTN, RHBDF2, CIDEC, ABCG8, EPB42, CLCN1, MIPEP, CLCC1, LPP, NTHL1, BRCA1, HRG, CFAP69, RTN2, GSX2, TMC1, ZMYND15, NADSYN1, ACY1, LRP5, GJB6, FKBP5, AP4S1, GSR, ODC1, LOXHD1, GLS, SF3B1, COL9A3, MRPS28, SORT1, C1QB, PDGFRA, ABCB11, CYB5R3, PFN1, TENM4, RHCE, SMG9, WNK4, KCND3, ERGIC1, TBC1D4, HMGCR, NUP133, MYL1, HDC, MED25, MMADHC, VAMP1, MN1, ITPR1, CPAMD8, CYP3A5, ABCA5, SNRNP200, TRPM1, DYM, LRSAM1, RERE, MLC1, ANXA11, CYFIP2, MORC2, IDH2, DBH, RAD21, DSP, TMC8, ACADSB, MYL2, TMPRSS6, BRCA2, DLAT, CYP21A2, CALM2, DHTKD1, TECPR2, DISC1, PNPO, GABRB1, SRCAP, MSH5, CTSD, PDE6C, ASIP, LSS, MIF, AGTPBP1, SCARB2, PKD2, CALCR, AGL, MICOS13, PXDN, EIF3F, EPB41, TRIM36, SLC39A4, AP3B1, UBE3B, AAGAB, PPP1CB, B3GAT3, GJA1, ZBTB11, SLC2A2, MYRF, F13B, KRT14, TTC21B, FLNB, GPC6, LMOD3, KMT2A, MED13L, SLC44A4, WDR35, BRPF1, USP8, CLCN7, MTFMT, ZFYVE26, DNAAF3, CDK10, XRCC2, IL17RC, KRT75, GALE, SMC3, ODAD2, PPM1K, KAT6A, FTO, NDNF, NUP188, SNRPE, SEMA3E, TUB, IL36RN, PLEKHG5, ADH1B, IYD, ZBTB24, CTNNA3, PLS1, ORC6, SYN2, DPH1, PER3, GPX4, SLC45A1, ASPSCR1, TOP1, SIPA1L3, IL12B, HSD17B3, G6PC1, SCN4A, ITGB4, VPS11, BICD2, PSEN2, EIF2AK1, HNF1A, C7, DCTN1, SYNJ1, LIG4, GAN, SLC1A1, MYO3A, MOCOS, TBX21, RAB23, CCR5, CEL, SARS2, CCT5, CTNS, ATP8B1, CAT, C1S, SERPINB6, KRT17, MSMO1, ZBTB16, ARL13B, PPARA, FANCE, RAB18, SNX14, ACAT1, BBS5, TUBA8, FUZ, TBCK, COL9A2, COA5, BAP1, ATAD1, AQP3, FGF23, VPS13A, SLC5A1, NIPAL4, RUBCN, F12, SETD2, GHR, FAH, PKDCC, TAP2, TBCE, PTPN12, TUBB8, ACTN1, TGFB2, IFNAR2, SGSH, KRT3, DHODH, NPM1, AUH, RNF13, ANK2, GNRH1, TMEM127, COX6A1, MMP9, SCN3A, DDX11, SPG21, MCM3AP, KCNH1, MYO6, EHMT1, STAT3, HERC1, PIK3R2, VARS1, SLC11A1, CKAP2L, SCO1, COL5A1, TOP6BL, KRT74, CYP2A6, SLC19A2, PPIP5K2, OSGEP, PACS1, VMA22, DOCK3, KLHL7, NFIX, IL6, HOXA1, MFF, CYP24A1, PUS1, ERBB4, ADNP, ZCCHC8, COL25A1, PMM2, LRIG2, RPS7, CIC, WDFY3, SPAG1, RNF213, HES7, LRMDA, SFTPB, KDM6B, HMBS, TERT, HNMT, ZP1, RORB, SDHB, ITGB2, NIPBL, CFAP65, PIEZO2, DNAH17, RAB28, ATP1A1, ELP1, CEP83, TNIK, TAPBP, SIGMAR1, PKHD1, TTC29, PTPRO, TKT, COMT, WWOX, ABCB4, CXCR4, TMX2, POPDC1, KCNN4, NEB, DSG1, SKI, BCHE, VIPAS39, MYH7, INPP5K, PRDM8, CEACAM16, SAMHD1, ALDH18A1, MBD5, NBEAL2, GYS1, TULP1, OTOF, RIC1, CNGA3, MKS1, TARDBP, DCHS1, APC2, PRSS1, CYP26B1, HLA-C, ETFA, MAN1B1, TCTN3, RTEL1, EYA1, PRG4, ANO3, FSIP2, MAPK8IP1, MTRR, F2, ADGRE2, OPTN, ANK1, HAL, IRAK3, RCBTB1, POLR3A, ABHD12, PRKAG2, TET2, NME8, RAX2, PITX1, WASF1, CUX1, PTPN22, KRT1, NOP56, CFB, IRF9, NDUFAF1, UNC80, DNAJC21, ODAD3, MYH3, TMEM107, IFT52, SLC9A3, ABCC6, EVC, SMARCD1, ACAN, MRPL3, CA2, REEP2, MTR, GLI3, SLC40A1, NOS3, MARK3, ALDH1A3, ZNF141, INTU, GLB1, VWF, RPL35A, ADAM17, NTN1, ADCY6, SYNGAP1, FANCG, HMMR, DHCR24, INSL3, TUBGCP4, NR1H4, SLC17A5, PEX1, PEPD, D2HGDH, FBXO7, LIFR, TLE6, DNAH5, PLA2G6, NLRP7, ADD1, CDC73, TMEM43, HNF1B, MAD1L1, PNKD, DIAPH3, MCM9, ATAD3A, KRT25, SAMD12, ENPP1, CACNA1H, CFI, FGB, PCNT, OCA2, ASNS, ASS1, DNAAF11, YY1AP1, MEN1, DNAJC3, ALDH7A1, HP, SLC6A3, SLC34A1, DDHD1, DHX37, NFKB1, KNG1, SLC6A20, SERPINE1, NUP214, SPTBN4, DNMT3A, FGF8, DYNC2H1, MYH9, PSEN1, SLC4A11, GNB4, WHRN, NXN, GDF5, PIP5K1C, DPAGT1, RASGRP2, AHCY, SASH1, DHPS, LAMTOR2, OSMR, MMUT, SYNE2, PROS1, DCN, DNA2, PSMC3IP, MET, CIT, SERAC1, CES1, NARS2, MASP1, PLEC, BBS9, DNAI1, SERPINI1, PADI6, LNPK, PNLIP, IFITM3, PRIMPOL, CLN3, KIAA0753, KDR, TUBG1, KRT9, SLC6A2, TRIP13, RET, TGM5, SPARC, INVS, CDK5RAP2, FERMT3, MSH3, PTGDR, KHK, SMCHD1, CREB3L1, AVIL, SETX, ITPR2, PGAP3, B4GALT7, LIMS2, AGPS, SLC30A8, SARDH, TGM3, DNAL4, F11, KLHL40, HNRNPA2B1, SLC22A4, COL7A1, TONSL, SLC6A5, ASCC1, CYP17A1, MSTO1, BANF1, DNM1L, MCM8, GOT2, RARS1, GRM6, RAB3GAP2, IFT54, NUP155, SCYL1, PIGB, PRICKLE1, KRT6C, MRPS16, CLCN2, FANCA, COL18A1, TRAK1, PRKG1, TRAPPC11, TRAIP, VPS53, ETV6, ZFHX2, SERPINA3, MYH2, LAMA1, SBF2, NEDD4L, ABCG2, RECQL4, PPM1D, TPI1, CAPN3, MED23, COX10, ABCA7, IRF7, UVSSA, SLC25A10, NPC2, STAMBP, TBX20, BUB1, EIF2AK3, ORC4, SLX4, AP1S3, FANCI, EXOSC8, GATA2, ECM1, SMAD6, CUX2, KCNH2, PLCE1, SLC26A1, TGM6, SLC7A14, FIBP, HEPHL1, DUOX2, ASB10, FBN1, TBX15, LAMC2, MBOAT7, WDR1, REEP1, TAPT1, EP300, CD3D, PLK4, AGPAT2, ROBO3, CENPE, LHB, EPRS1, PIKFYVE, GPSM2, PLCG2, PLEKHG2, ARHGEF18, GFAP, DDX41, ACADS, TEX15, TFR2, WASHC4, MPDZ, CTCF, TRPM6, TXN2, RASGRP1, ARL2BP, SGO1, GRN, B3GLCT, ACOX1, SECISBP2, CHRNA1, FUT2, PKP2, CTRC, CTH, ARMC9, CHD1, COL4A2, CDK19, CFAP53, TENM3, PLCB4, TOP3A, SLC33A1, ASXL1, IL7R, GFM2, PYCR2, GGCX, CCDC50, SLC26A8, CDH2, PHF21A, GNE, LRTOMT, AHSG, COL11A2, FANCD2, PRKCG, ITGA2B, GAA, ADAMTS10, NPR2, ADAMTS17, SLC34A3, GYS2, RNASEH2B, PAPSS2, NEK1, STRA6, MNS1, KLHL3, CLPB, NFASC, VCAN, CDK13, CRB2, SLCO1B3, LPIN2, PNPLA6, UBTF, NOBOX, BLTP1, NBAS, HGSNAT, CYBC1, CDH15, EED, P3H2, DIP2B, IL17RA, SOD1, MLLT10, ZNF365, BDP1, GRAP, USP45, DOK7, ZP3, MYBPC3, MPO, SLC25A24, WAC, NRAS, LYST, DPF2, PEX7, CFAP300, CD2AP, ALS2, TBX18, SLC25A22, RINT1, EYS, CETP, LRP1, SLC35D1, SIK3, SLC25A46, GNMT, DICER1, IGSF3, AKT1, TNNI2, COL9A1, TCIRG1, PLIN1, KCNJ18, STIL, SPTA1, GLCCI1, AP2M1, NHEJ1, KIF3B, LAMA3, PHKG2, MAPKBP1, IGF2BP2, GCKR, MECR, KLF11, SLC2A9, SCN5A, IFT57, THG1L, COG7, DNAAF5, SNTA1, GGT1, PHKB, F10, WDR36, PADI3, HERC2, ABCA12, ERLIN2, DSC2, ADSS1, TMTC3, CCDC39, ASPN, IL4R, FANCM, CRAT, EPG5, A2M, PI4KA, CTSF, EDAR, TNNI3K, B9D1, EXOC6B, EIF2B3, INSR, LEPR, HECW2, EYA4, SYNE1, IFT172, SPNS2, ILDR1, CPT1C, CD247, CC2D1A, INAVA, PDCD1, FGFR4, FREM1, WFS1, HACE1, GAMT, COG4, CD79A, TNPO3, MCEE, CTSC, PSMB4, LDLRAP1, IQCE, HLA-DQB1, HEXB, MRAP2, PACS2, GNAQ, XPA, ABCC11, MEGF10, LRP2, COL13A1, NDUFS8, CD151, NKX3-2, CLN8, KLHL41, GFI1B, ALDH2, PLOD3, PGAP1, ZNF341, CHRNE, TDP2, LPA, GTPBP3, SLC26A2, ERMARD, SCN9A, FAAH, GINS1, COA6, MECOM, MCM5, VPS33B, KITLG, CUL7, MED17, SCN10A, SLC52A1, TUBA3D, EFTUD2, SLC25A11, BIN1, DNMBP, EPHB4, MCPH1, AKAP9, LDHD, DRC1, PIEZO1, KRT83, RAD54B, FBXO31, FAT4, FGFR2, PRDM16, CNOT3, SRGAP1, CCDC47, ITGA7, ATCAY, PRKN, KIF1A, IVNS1ABP, NF2, SLC39A13, MAST1, ESPN, EFEMP2, YY1, CRBN, ADA, PEX16, TSEN34, KCNMB1, WDR19, IARS2, PKD1L1, MERTK, TMPRSS15, POMK, TYRP1, LRRK2, MFRP, DLG4, SKIC2, TGM1, IDH3B, RALGAPA1, AGA, PNPLA2, TEX14, HELLS, SNCA, KISS1R, CPSF1, RFWD3, LRP6, RPS14, MMACHC, ABCB1, FAM149B1, LAMA4, THBS2, CNTNAP2, HNRNPDL, FZD6, PINK1, SMO, SLC3A1, PDE6B, GNPTG, POMT2

Column: 41525_2022_Article_294.nxml--Gene
Caption: space for the SCMs to 434 genes for which involvement in ciliopathies was already suggested**2**  List of 38 potential causative SCMs that may be responsible for ciliopathiesDVL1DISC1WDPCPSPAG16STK36TTC21AULK4DNAH1RAB28SRD5A1DNAH5SPEF2ICKDNAAF5IQCEDNAH11CSPP1DNAI1KIF27ARMC4TUBGLI1MDM1PAHDNAH10IFT88TTC8MOKDENND4ARPGRIP1LTEKT1CEP131CCDC114NINLPCNTXPNPEP3
Genes (36): WDPCP, MOK, XPNPEP3, SAXO6, TTC8, ODAD1, SPAG16, DNAH10, ULK4, TTC21A, SRD5A1, PCNT, CILK1, DNAH11, DNAH1, PAH, RAB28, ODAD2, TUB, STK36, DVL1, DNAAF5, SPEF2, CSPP1, KIF27, DENND4A, IFT88, DNAI1, DISC1, TEKT1, CEP131, RPGRIP1L, NINL, GLI1, DNAH5, IQCE
